Source: Rummagene, which extracts columns of genes from supplementary tables. Genes are given as human symbols even where the study used another organism, and not in the table's order.

Genes (447): ABCC2, ACLY, ACTG1, ACTR3, ADRM1, ADSS2, AGFG1, AHCYL1, AHNAK, AKR1B1, AKR1B10, AKR1C2, AKR1C4, ALDH1A1, ALYREF, ANKRD39, ANLN, ANXA1, ARHGAP12, ARHGAP32, ARIH1, ARL8B, ARPC3, ARSH, ASPH, ATRX, ATXN2L, BAG2, BAIAP2, BAIAP2L1, BAZ1B, BCL9L, BLVRA, BRF1, CA12, CALCOCO2, CALHM5, CALM1, CARHSP1, CAV1, CAVIN1, CBX5, CCDC50, CCNT1, CCT3, CCT6A, CCT8, CD2AP, CDC42BPB, CDK9, CDV3, CFL1, CKS2, CLCN1, CLTA, CNN3, CNP, COG3, CPNE3, CREBBP, CSTB, CTTN, CUEDC2, CUL5, DAG1, DAP, DBI, DCP2, DCPS, DCUN1D1, DDX24, DDX46, DDX5, DIDO1, DLD, DLG3, DNAJA1, DNAJB7, DOCK1, DOK6, DRG1, DSG2, DSTN, DUT, DYNLL2, DYRK2, EDF1, EEF1G, EEIG1, EIF1AX, EIF2S2, EIF2S3, EIF3A, EIF3B, EIF4A1, EIF4B, ELAVL1, ENAH, ENO1, ENSA, EPHA2, EPN1, EPS8, ERBIN, ERRFI1, ESAM, ETFB, EZR, FADS2, FANCD2, FBL, FDPS, FLNA, FLNB, FLRT3, FOXA2, FTSJ3, G6PD, GAN, GAPDH, GCLM, GIN1, GIPC1, GNA11, GNA13, GNG12, GOLGA3, GPRC5B, GRB2, GSPT1, GSR, GTF2I, GUSB, H1-3, H1-4, H2AC12, H2AC20, H2AC21, H2AJ, H2AX, H2BC13, H2BC15, H2BC18, H2BC21, H2BC5, H3C1, H4C9, HDGF, HDLBP, HIPK3, HMGA1, HMGCL, HMGN2, HNRNPA1, HNRNPA2B1, HNRNPC, HNRNPDL, HNRNPR, HSP90AA1, HSPA1A, HSPA8, HSPB1, HSPBP1, HSPD1, ID1, IGBP1, IGF2BP3, ING4, INTS7, IQGAP1, ITGB4, KIAA1671, KLF6, KMT2D, LASP1, LCK, LDHA, LDHB, LEO1, LGALS4, LMNA, LMNB1, LMNB2, LOC102724334, LTA4H, MAGOH, MAPK1, MARCKS, MAT2A, MCM6, MCM7, MDN1, MED1, MED6, MEF2D, MET, MIB1, MISP, MKI67, MKRN1, MPZL1, MRE11, MSN, MYH9, MYO1B, MYO1E, MYO6, MYOF, NAMPT, NAP1L1, NCKAP1, NCOA3, NCS1, NDFIP1, NEDD8, NOSIP, NPM1, NPTX1, NQO1, NSFL1C, NUDT21, NUP93, OLFM3, OPTN, PABPC1, PAG1, PALLD, PALS1, PAPSS1, PAPSS2, PCBP1, PCNA, PCNP, PDAP1, PDCD5, PDCD6IP, PDHB, PDLIM5, PEBP1, PFN1, PGAM1, PGD, PGK1, PHF14, PHF3, PHLDA2, PI4KA, PIN4, PKM, PKP2, PKP4, PLEC, PLEKHB2, PLIN3, PNP, POC1A, POLR2I, POP1, PPIA, PPID, PPP1CB, PPP1R10, PPP2CA, PPP2R1A, PPP4C, PRDX1, PRKDC, PSMA1, PSMA4, PSMB2, PSMC1, PSMC2, PSMC4, PSMC5, PSMC6, PSMD4, PTBP3, PTGES3, PTMS, PTPN11, PYGB, RAB11FIP5, RAB13, RAC1, RACGAP1, RACK1, RAD18, RAD23B, RAI14, RANGAP1, RBM14, RBM26, RECQL, RHOA, RNF213, RPL13, RPL13A, RPL14, RPL15, RPL21, RPL23, RPL24, RPL27, RPL28, RPL29, RPL3, RPL34, RPL35A, RPL37, RPL4, RPL5, RPL6, RPL7, RPL7A, RPL9, RPLP2, RPS10, RPS11, RPS12, RPS13, RPS15A, RPS20, RPS21, RPS25, RPS3, RPS4X, RPS9, RRP9, RTCB, RUVBL2, S100A10, S100A11, S100A4, S100P, SAE1, SAFB, SARNP, SBDS, SCAMP3, SCAMP4, SDCBP, SEC23IP, SEM1, SEPTIN9, SERBP1, SERF2, SET, SF3A1, SF3B2, SFN, SFRP5, SHARPIN, SLC1A5, SLC20A2, SLC25A12, SLC43A2, SMARCC1, SMNDC1, SMURF1, SMYD1, SNCG, SND1, SNRPB2, SNX1, SPTBN1, SQSTM1, SRP14, SRP9, SRRM2, SSB, ST6GALNAC1, STEAP3, STEEP1, STIP1, STX4, SUB1, SUMO2, SUPT16H, SYMPK, SYNRG, TAGLN2, TALDO1, TBL1XR1, TCP1, TDP2, TES, TFG, TFRC, THOC5, TJAP1, TKT, TMEM59, TMPO, TMSB4X, TNS3, TOP2A, TPM3, TPR, TPX2, TRA2B, TRAF7, TRIM28, TRIM47, TRIM72, TRIR, TUBA1C, TXN, TXNRD1, UBA1, UBA52, UBE2C, UBE2K, UBE2L3, UBE2N, UBE2O, UBE2T, UBN2, UBQLN1, UBQLN2, UCHL1, UCHL5, UFD1, UGDH, UHRF1, UPF1, UQCRB, UQCRH, USP22, USP5, USP7, VASP, XRCC5, XRCC6, YBX1, YLPM1, YWHAB, YWHAE, YWHAQ, YWHAZ, ZFAND5, ZFAND6, ZFR, ZNF652, ZNF706, ZNHIT1, ZSWIM5, ZWINT
Column: 13046_2024_3169_MOESM1_ESM.xlsx-Supplementary_Table_1_Protein_p-Gene_name

Paper: PMC11360757
